Source: Rummagene, which extracts columns of genes from supplementary tables. Genes are given as human symbols even where the study used another organism, and not in the table's order.

Genes (24): CD40 CD63 CD209 CD14 ROR1 CD2 MCAM CD9 CD81 ITGB1 F3 CD8A NCAM1 PTPRC CD19 CD44 CD86 ITGA5 SELP CD24 PECAM1 CD4 CD69 GP9
Column: JCMM-24-9945-s001.docx-1-EV-surface_epitope; JCMM-24-9945-s001.docx-8-Variable_MFI; JCMM-24-9945-s001.docx-9-Variable_MFI
Caption: compared to hs‐troponin in the management of patients with CAD are summarized in Table **S1**  App S1  Click here for additional data file

Paper: PMC7520329
